Paper: PMC7537166
Source: Rummagene, which extracts columns of genes from supplementary tables. Genes are given as human symbols even where the study used another organism, and not in the table's order.

Column: PTR-34-3420-s006.docx-10-Phytochemicals
Genes (47): CXCR1, PRKCQ, OPRK1, PDGFRB, PDE4D, PCSK7, CYP19A1, LIMK2, TERT, PIM1, JAK3, GRK7, NR3C2, CCR1, PRKCE, PTGS2, GSTM1, YES1, GSK3A, IARS1, MAPK14, PGR, EGFR, PRKCD, DYRK1A, PRKCG, CSF1R, KIT, FYN, HMGCR, PRKCH, HSD11B1, ATP2A1, RET, TTL, MDM2, JUN, AR, PDGFRA, PDCD4, FLT3, PRKCA, ADORA1, PRKCB, MERTK, BLK, PTPN1

Column: PTR-34-3420-s006.docx-10-SARS-CoV-2
Genes (45): ANPEP, ATP1A1, DPP4, TNF, IL10, AHSG, IFTAP, MX1, CCL2, IFNA1, TMPRSS2, ICAM3, BCL2L1, IRF3, TMPRSS11D, IFITM1, CD209, HLA-B, UBE2I, CCL5, FGL2, ACE, HLA-DRB1, EZR, MBL2, IL12RB1, CLEC4M, IFITM3, IFNA13, CDSN, MASP2, HLA-A, ADAM17, CASP3, CTSL, IFNG, CXCL10, ADA, DDX1, EGR1, FGF2, ACE2, BST2, IFNB1, HSPA5

Column: PTR-34-3420-s006.docx-10-SARS-CoV-2_1
Genes (46): MERTK, CAMLG, SMAD7, PKLR, CHMP2B, RYBP, MKRN2, ABHD17A, SNAP47, ISG15, DDAH2, NOMO3, RCAN3, VKORC1, MKRN3, UBB, MACROH2A2, PPIG, RPS20, LAS1L, PSMC6, TGFB1, SERPING1, VTN, IL6, STAT6, MAPK1, NMI, BAG6, MAPK14, TMPRSS11A, MIF4GD, RB1, NPIPB3, CHEK2, PFDN5, TPSAB1, PSMA2, FKBP1A, MARK3, PPIH, NDUFA10, IL2, HGS, SMAD3, PPIA

Column: PTR-34-3420-s006.docx-10-SARS-CoV-2_2
Genes (47): SPECC1, G3BP1, EEF1A1, MT-CO2, RPL19, PHB1, EIF3F, KPNA4, CLEC4G, BCL2L2, MCL1, G3BP2, SGTA, IFTAP, NPM1, ZCRB1, BCL2, DCTN2, GSK3A, DDX5, NUCLEOLIN, BTF3, CAV1, PTBP1, HNRNPA2B1, SKP2, GSK3B, PABPC1, NONO, ATF5, JUN, KPNA2, PARP1, STAT3, PPP1CA, MT-ND4L, IKBKB, HNRNPA1, CD9, BCL2A1, PABPC4, SYNCRIP, ATP6V1G1, PRKRA, SFTPD, XPO1, TERF1

Column: PTR-34-3420-s006.docx-10-SARS-CoV-2_3
Genes (31): ACBD5, GBF1, NMT1, PSMC2, TFEB, SRP54, NACA, DNAJB1, NUDCD1, KIF11, RRM2, SCFD1, CHMP4B, RSL24D1, RPL13A, YKT6, EIF3E, COPB2, ACO2, STX5, CEACAM1, HNRNPA3, SNX9, TWF2, EIF3I, KPNB1, PSMD1, HSPD1, HSPA9, ANXA2, STAT5A
